Paper: PMC9281170 (part 10 of 10)
Gene lists read by software from the paper's tables and supplementary files (Rummagene). Names were converted to human gene symbols, whatever the organism studied; row order is not kept.

Column: 12859_2022_4817_MOESM1_ESM.xlsx-Comet_T-gene_1
Genes (913): RPL28 HIGD2A NXF1 RPS27L COX5A SELPLG RPL22 NME1 DYNLL1 METAP2 SLC25A4 ATP5F1B RPS16 SKP1 OSTC PCBP2 RPS21 RPS15 DDX39B ARHGAP45 CHCHD2 RPL36A HSPA8 ARRB2 MRPL23 ACAP1 PDLIM1 EIF3I EDF1 CDK11B SDHC ASS1 SMAP2 TBC1D10C CAPNS1 LAMTOR2 HSPE1 GABARAPL2 CD8B NPM1 DAD1 PRDX5 SON EIF4A3 RPL13A CTSA COX7B GADD45GIP1 DNAJA2 ARPC3 GTF2H5 MRPL52 MED10 DNAJA1 RPL10 LCP1 TMEM59 ANAPC5 NSMCE1 CMTM7 MFF BIN2 HNRNPA3 RSRP1 TECR ANAPC13 IFT20 EIF4G2 CIRBP RPLP0 PYCARD M6PR TCF25 SKAP1 CRIPT CHD3 RPS14 NDUFB5 GAPDH EIF3M CDK2AP2 SNRPD3 ANP32A MYL12A VPS29 JTB USE1 TOMM22 CD3D PSMC4 NKG7 MRFAP1 TMEM123 SAP18 DBNL RPL3 RPL38 VAMP8 NDUFB3 TAGLN2 PABPC1 S100A6 PTP4A2 JAK1 FAU VCP S100A13 WDR1 ZFAND6 RPL32 CALM3 SEC61G NEDD8 NDUFA6 DBI KLHL6 TAP1 COTL1 RPL11 VCF1 ATP5PB PHB2 CDC37 IDNK PFDN5 POLE4 NDUFA3 ATP1A1 ARRDC1 WDR89 RNF114 TP53 NHP2 RASAL3 TPM3 SLC50A1 IFITM3 TMBIM6 NAA38 NDUFC1 AP2S1 HMGB1 B2M GIMAP1 FCMR GPX4 FAM107B RP9 UQCRB CNBP IFI27 SEC61B RPL23 SRSF11 IL2RG HNRNPU MAT2A RAN TXN RPL14 RPL13 RPS23 LLPH CALR RPL22L1 GNAS DDX39A YWHAH SEC11C RPS8 RBX1 PET100 STAT1 SPCS2 PDCD6 ATP5MC1 RPL15 PSMD4 MYL6 DAZAP2 MXD4 PUF60 H3-3A RPL34 TIMM13 NDUFV2 RAB8A PPDPF RPL35A BCAP31 PTP4A3 SYF2 JUND PGLS ITGB2 CDKN2D EEF1G COX6A1 PSMD8 TPST2 ATP6V0B PPIA SRSF3 CD27 NOP10 CCT8 SEPTIN7 XRN2 ARF1 SFT2D1 ATP5MF PLD3 YWHAZ ACP5 JPT1 CCND3 ATP5F1D ABLIM1 EIF1B HINT1 UBL4A SARAF IFNGR1 DEK CD52 CD7 TALDO1 CD79B RPL19 POLR2J ARPP19 RPS27A TMEM14C SLC1A5 CRLF3 SWI5 METTL23 RPL36AL HSD11B1 HMGN2 PSMB6 EIF6 TIPE2 LAMTOR5 DUSP2 RPL36 NDUFA2 CCR7 NDUFA11 PSENEN HVCN1 PSMA2 NDUFA13 S100A10 SDF4 TSC22D3 RPL41 ATP5F1C MT-ND3 MRPL18 SNX5 POLR1D RANBP1 HSPA5 BTF3 TIMM8B EIF4A1 RPS15A COX7A2L TMEM234 UQCR11 PPP1R18 SH3GLB1 NPC2 RNF187 HMGN1 PTPN18 TMEM160 UQCRQ TOMM7 SELL CD6 ALDOA RPL23A ATP5MG SNRPC RPS7 RBM38 EIF3G PSMB3 CD247 RPS27 PNRC1 PSMB1 MCL1 NDUFA9 HCST LSM5 SOD1 EEF2 ERH ATP5PO MTDH GDI2 NFKBIA RACK1 PSMD11 PSMB7 MRPL57 PTPN6 SELENOW TPRG1L SCAND1 PSMB9 UBE2L3 FIS1 HNRNPK MT-ND1 CYTIP EIF5B CNN2 RBM3 SRRM2 SDCBP ID2 MIF PRDX1 SSR2 KCNN4 NDUFS4 MRPL30 SDHA GIMAP5 S1PR1 AKR1A1 AAMP PRELID1 TXNIP ADAR LAT HM13 STUB1 ACTR3 RPL4 NDUFS3 SF3B6 RPS4X COPS9 THOC7 LSM4 LEF1 CTSS PSMB2 RGS19 TMED2 RAP1B BZW2 RPLP1 COX17 IER2 UQCRC1 MIEN1 TNRC6A SLAMF6 ANXA6 BCAS2 MICOS10 DAPL1 MAPRE1 TMEM167A RPS6 ATG3 LAPTM5 OCIAD1 COMMD3 GHITM SLC25A5 ATP5IF1 MRPL24 HNRNPF PLAC8 PHF5A TSPAN32 TPT1 NDUFB11 FXYD5 RPS9 SERP1 ECH1 PPP1R11 COX7A2 UQCC2 UBL5 ARL6IP5 ACTR10 SRP14 NDUFB6 NDUFS8 NDUFS7 HNRNPM NDUFV3 IL16 CTSW BNIP3L CYC1 CTSC ARPC1B SEC13 RBBP7 SNRPE SUMO1 GRAMD1A BAX MT-ND2 TLE5 RPL6 U2AF1 G3BP1 NOP53 DDIT4 ANTKMT RTF1 SNRPB RAB11B ARHGDIB CNPPD1 HNRNPC DDOST ELOB RPL26 UBA1 ARHGAP9 UBE2D3 RAB11A CDC42 COX6C LGALS1 RPL7A FKBP3 TBCA EMG1 COA3 PIGQ CCT3 NDUFB10 PSME1 RPSA ARL4C LSM7 ROMO1 SP100 SELENOF EEF1A1 NDUFC2 LRP10 MRPL33 COMMD4 SELENOH PRDX2 PSAP EMP3 CD47 DNAJC15 H2AZ1 NDUFA8 CTSB EIF3E EEF1D SIRT7 PELI1 SEPTIN1 SERBP1 POMP EWSR1 SNRPB2 APRT SH3BGRL3 PKM TOMM5 TMA7 TMED10 YWHAQ CUTA COX20 FCER1G KRTCAP2 PSMA5 SSRP1 LEPROTL1 TMEM258 GABARAP NDUFS6 PSMA6 RNF167 SRGN RGS10 PDIA3 ACTB CALM2 CTSD SMC4 HNRNPA2B1 SH3KBP1 C12orf57 AUP1 TMEM50A EIF4A2 LTA4H CELF2 PDCD10 NUCLEOLIN EIF3K FBL TAF6L DNAJC9 SEC62 RPL10A RPS26 ATF4 VBP1 TSPAN13 PSME2 CNP NHERF1 FAM32A MRPL58 ATP5PF RPL27A TMEM134 GTF2A2 MDH1 ATP5F1E CTSZ HSP90AA1 CCDC12 C1QBP TIMM10B OAZ1 LCK MBNL1 SF3B1 RPS13 ATP6V1E1 LYPLA2 NAP1L4 NDUFB9 SEC11A APBB1IP PRKCQ PSMB8 CSNK2B GIMAP6 SSU72 NDUFB7 CD3E TMSB10 GNAI2 PSMA3 SELENOP GNG5 THY1 GPS2 ATP5PD AHSA1 SEM1 RHOH NDUFB4 HSP90AB1 ABRACL ATP6V1F NOL7 TRAF3IP3 CLEC2D PSMB4 NDUFB8 RPS10 OST4 PLEKHJ1 KHDRBS1 APOE TMED9 COX8A TES LY6E RABAC1 TAPBP PAIP2 PAPOLA GZMA ITGB7 PPIL2 ZYX MEA1 EIF5A BOLA2 SUCLG1 DNAJC8 NDUFA7 BSG STING1 ARL6IP1 SMIM14 CD164 CWC15 OSTF1 CCL5 ATP5MK RPL29 ARF5 PPP1CA NDUFA12 RPL21 PPIB VDAC2 MYL12B TUBA1B EIF3D YPEL3 UQCRC2 SSNA1 PFN1 MRPS33 NAP1L1 CDK4 PSMC5 IRF1 MAP1LC3B ATP5MC3 SRSF2 ATP6V1G1 RINL LTB IL7R CHURC1 OTULINL RPL18A RPS19 UBAC2 GRAP TUBB4B IDH3B RER1 ENO1 LDHA IDH3G LFNG EIF5 H2AZ2 GNB2 PTPRC EPSTI1 SERF2 GMFG SRI SRSF5 ADGRE5 SLC44A2 COX14 ICAM2 ATP5MC2 CLK1 RPS18 FMNL1 RBM8A ATP5F1A RPL35 TCF7 UQCRFS1 PCBP1 RPLP2 RPL31 TXN2 RPL9 ATP6V0E1 NACA RPL39 CLTA EIF3F VASP RAP1A SNRPD2 LSP1 REXO2 PRR13 PEBP1 ETS1 SNU13 SAT1 YWHAB GLTP CHMP2A CAPZB CST3 PIK3IP1 PDCD5 TSN RPS12 DNAJC7 HSP90B1 MS4A1 ARPC2 SNRPF DPM3 DGKA BUB3 PSMA7 UBXN1 TMEM208 ATP1B3 UQCRH DNAJC19 GIMAP4 MRPL51 RPS20 RPS25 CCT2 PRDX6 DMAC1 CAMP ACTN1 CCND2 NDUFA1 GSTP1 RPP21 HIGD1A CD48 EIF3H RBM25 EMC10 NDUFA5 SSB EEF1B2 MRPS24 LSM6 NDUFB2 SLC25A3 MRPS21 MRPL42 ATP5ME ID3 RASGRP2 BANF1 SERINC3 CCT7 DYNLRB1 RPL12 RALY EVL DDX5 S100A11 RASSF5 GPSM3 TMEM9B UBC PTBP1 SF3B5 COX4I1 GTF2I MANF BTG1 SRP9 UQCC3 IGFBP4 PSMA1 RPS29 B4GALNT1 RAB24 DYNC1I2 POLR2M TEX261 RAC1 SCP2 ELOC PSMB10 SSR4 IMP3 MDH2 PDAP1 AURKAIP1 PSMB5 IFI35 EIF2S2 FOXP1 FUS COX7C UQCR10 UBE2B CLIC1 ARHGDIA CAPG CD53 MAF1 LGALS9 SARNP SASH3 SEPTIN6 DCTN3 CAPZA2 CDC42SE1 JUNB HSBP1 CETN3 H3-3B MSN RPL8 SMDT1 RHOG H2AJ ENTREP3 RPL5 RAB14 SELENOK POLR2L RAB5C GM2A ANP32B RPS28 SET CORO1B SNX3 CD8A CCT4 RNASEH2C BRK1 PSMG4 MT-ND5 PSMA4 CYB5A STK17B NCOR2 RBM39 KLF2 UBB SQSTM1 RPL30 MRPS16 CD3G CYCS STMN1 PTTG1 PSMC3 RPS3 P4HB TSPO HMGB2 EMB EZR SRSF6 CCM2 SPCS1 TCP1 COX6B1 S1PR4 COPE SNRPD1 CD82 NT5C ATOX1 SAMHD1 KLRD1 TUBB PARK7 FKBP1A LY6S MRPS14 FKBP8 YBX1 CD2 REEP5 ARHGEF1 NPM3 TRMT112 COX5B CIB1 CCT6A ARPC5 CCT5 TPM4 RPL7 COXFA4 PRMT1 LIMD2 ARPC5L SHISA5 RPL24 MAT2B NME2 RHOA BUD31 SDHB MRPS26 MED28 SRP19 PDIA6 RRP1 LMAN2 FYB1 TYROBP TRA2B IER3IP1 JCHAIN SNRPG SP110 CFL1 SRSF7 HCLS1 MT-CO1 ANAPC11 PRKAR1A TONSL CRIP1 RPL37 CYRIB

Column: 12859_2022_4817_MOESM1_ESM.xlsx-Comet_NK-gene_1
Genes (212): BSG CAPNS1 PSMB10 PSMD11 SEC11A CHSY1 CD244 CST7 B2M YWHAQ SEPTIN11 CARD19 ATP6V1C1 IFNGR1 IMPA1 ITGA4 SH3BGRL3 TMEM208 PSMB3 CCL3 IFT20 POLR2G KLRC2 LAPTM5 CSNK2B POLR2M TBC1D10C RSRP1 CISD3 SUB1 SH2D1A ATP1A1 PRKAR1A CD7 CD2 KLRG1 RBBP7 EFHD2 DCTN3 DENND1C CALM2 MYL6 ADD1 DUSP2 CFL1 USP14 ATP5ME S100A6 H2AC25 TBX21 TMEM9B GPX4 ITGB1 NDUFA8 COMMD4 CYTH4 PLD3 COX8A NR1I4 LFNG DDOST IL2RG AZI2 SEMA4A R3HDM4 CCND3 TXK KLRK1 TMCO1 GEMIN7 TPST2 SDCBP DNAJC19 IFITM10 S100A13 SKAP1 ZYX ANXA1 PSMD4 SLC25A11 KLRD1 H3-3B NUCB1 GIMAP5 PFN1 SELL SLC25A46 SERF2 CMA1 NDUFB10 ITGB2 UQCRC1 IL2RB LEPROTL1 TLE5 PRR13 TYROBP ADGRE5 MRPL42 DOK2 RER1 GABARAP HIGD2A CUTA ARL6IP5 PSMA7 SRP19 GZMA SNRPC UBB TMED10 AS3MT ANXA2 CTSW TMEM160 KHDRBS1 SH3GLB1 DBNL HNRNPAB RNH1 UQCRC2 LRRFIP1 ATF4 FXYD5 COX6A1 CLIC1 NDUFA1 EMP3 LASP1 ITGAL ACTG1 NKG7 NCR1 CETN2 OGFR SEPTIN1 SF3B6 PRF1 PPM1J HCST FASLG IRF1 ID2 SEC62 VIM CD48 ANXA6 ATP1B1 NT5C AP2S1 CIRBP TOMM5 TXNDC17 TSPO FCER1G PTPRC KLRC1 NDUFV3 CR1L CD27 CDC42SE1 SELPLG BORCS7 ECH1 H2AZ2 GIMAP7 STAT4 SPN SAMD3 H2AJ PPP1R12A DDX39B PNKP NDUFA6 CCND2 H2AZ1 COX7B TMSB4X HSD11B1 SSB SERPINB9 XCL1 CCL5 RINL LSM4 ATP5PB SIKE1 AKR1A1 CD9 EIF5 ARF1 CTSD GZMB COX7A2 EOMES TMEM234 RAB8A MXD4 CCR2 S1PR5 CDKN2D JAK1 S100A10 SLC25A5 PTPN18 SAP18 LRP10 LGALS1 MYL12A EPSTI1 IL18RAP NDUFB8

Column: 12859_2022_4817_MOESM1_ESM.xlsx-Comet_Macro-gene_1
Genes (402): ITGA9 TGFB1 SLC15A2 GPR65 SIL1 TCIRG1 RELT SLC11A1 EDEM2 CCND1 IGSF8 PCOLCE2 GNPDA1 CELA1 UBE2L6 AMFR ITGB2 MAGED1 IGF1 RNF215 STOM MCFD2 MAPRE2 RAB29 MAVS IL18BP IL15 MERTK NEU1 GALK2 C6 CTSB ABCC3 HEBP1 SLC15A3 MAPK14 APOE ZBTB45 ABHD12 CD81 AS3MT ACO1 PON2 SLC8B1 PPT2 NPTN PDLIM4 COX5A HPGD MT-ND2 MCEE FECH FGL2 PILRA CNDP2 LAP3 TREML4 LY96 RAB11B TENT2 KHK MPZL1 STARD3 CD302 ITM2B DSE COLGALT1 SLC48A1 SMAGP IRAK4 RTN4 IFT25 BCL9L MED7 MGST1 DNASE2 OTUD4 CTSD FRMD4B LGALS3 RNF13 AGA SLC7A7 TMEM86A PLEKHO2 PSAP STX12 TGFBI PLIN2 MAF ACTN1 CHCHD4 RGL1 POLE3 OSGEPL1 BASP1 PLD3 RAB20 SDC3 SPPL2A CCNY COL14A1 SLC45A3 RCC1 FAF1 CSF1R CD300E MYO9B CTSS COG8 FCGRT TNFRSF1B CMBL VOPP1 HCAR2 FCER1G GGTA1 CYRIA CD14 VAC14 TGM2 SIRPA PRDX1 IER3 CCDC69 CLEC12A APOC1 NR1H3 PLD4 TMEM37 SAT1 SCARB1 AMD1 P2RX4 LAPTM4A OXCT1 NAA35 SLC29A1 TBC1D2B TSPAN4 GNPDA2 TBXAS1 PICALM P4HA1 GABARAPL1 CDC42EP2 SLC12A7 GFRA2 FPR1 C1QB SLPI ITGAD ORAI1 EIF4G3 C1QC FHOD1 SLC40A1 HS3ST2 ACVRL1 MAFB IFFO1 TRPM2 HSD17B4 ETFB MCOLN2 LEPROT CYBA GRN CHCHD2 USP21 LAPTM4B NELFE ADRB1 COMT ARHGAP19 TPCN2 GLUL LPIN1 LRRC25 TMEM65 CTSL PRXL2B HMOX1 TNFRSF21 ASAH1 SLFN5 CCR3 INPP5D RREB1 GTF2IRD1 FAHD2A ARAP1 WBP1L HAUS7 AXL RHOB LY86 PTGIS GOLM1 PPOX AKT1 TMEM51 NAV1 CD86 BLVRB REEP5 NENF RAB3IL1 RGS1 LPCAT2 TSPAN13 CFP CD151 ARRDC3 ACER3 MRC1 FTH1 FAABTP CREG1 PMAIP1 BTBD9 LPL HMGCS1 APP VAMP5 DCXR ASB3 MARCKS PLPP3 USP15 P2RY13 VCAM1 EMC8 LST1 RIT1 TWF1 ASH2L CHST15 CADM1 PAOX IL18 GLTP UMPS FLCN GNAQ PTGS1 AKR1B10 CST3 OSBPL2 RAP2C SH3BGRL2 AIF1 UBE2H TMEM141 CBL ITPA CCDC86 JUP CD163 PCTP SETD5 ATOX1 S100A1 FCGR1A CCL24 LIPA DNAJC30 DHRSX ASB2 LITAF AMZ1 RBFA PRADC1 TSPAN15 CPQ KLHL9 LYN SEMA6D TLR7 SPOUT1 BIN2 TNFRSF1A NR3C1 TMEM80 MPG EI24 TIGD2 PLA2G7 SASH1 ARL8A LAIR1 CHPF2 RAP2B PCYOX1 CNEP1R1 IFIT3 TUBB2A ASRGL1 ITM2C DMPK DST ABR TMEM140 TMEM106A CYSTM1 ERBIN MANBAL HAP1 TCN2 CLEC1B YWHAG BLVRA LAMP1 TLR2 ADGRE1 PTPN12 ATP6V0B COA5 TRAP1 PLXNB2 CD82 PARP14 MVP SNTA1 ATP13A2 LDLRAP1 CHMP6 IGSF6 SCAMP5 UAP1L1 PITRM1 CRIP2 SLC9A9 GSTO1 F11R KCNJ10 LRP1 SPIC POR TIMP2 PLA2G15 CKB ADCY3 EPB41L3 ARHGEF2 C1QA ATP6V0A1 NINJ1 SIRT2 MPEG1 DHRS1 STARD3NL CLEC6A SPCS3 FEZ2 WDR75 CD300A ZFPL1 SEPTIN8 GCLM DNASE1L3 C2 SHC1 ADAMDEC1 MAN2A1 CCZ1 RABIF P2RY12 GRK3 NR2F6 MS4A7 ACP2 ALDH3B1 CSF3R SLC46A3 GPX1 NFAM1 AATF MCUR1 CD68 SELENOP PHC3 RXRA MRPL49 CD5L ITGB5 VPS26C CTSC LGMN GTF2H4 CPT1A UBFD1 GIPC1 STARD5 ARL8B TYROBP SSR4 TMED4 TXN PLEKHB2 CYB5R1 HFE

Column: 12859_2022_4817_MOESM2_ESM.xlsx-Comet_B-gene_1
Caption: method should have low rank scores; i.e., true marker genes are ranked as 1, **2**  Additional file 2: Results of markers detection for MCA-Lung dataset with sc2marker and other competing methods
Genes (531): CMTM7 TBC1D10C SEC11C EIF3I PSMB8 BSG BANF1 RPS18 CNBP PTP4A3 COX6B1 RHOA HNRNPF GNG5 RPL35 RPL5 MTPN CD37 BRK1 CDC42 RALGPS2 RPS29 HCLS1 COX5A NDUFB5 BLNK RPS4X RPS26 EIF5A MT-ND3 SLTM FXYD5 SNRPF RP9 SERINC3 HSPA8 SWI5 SHISA5 ADGRE5 EIF3F PAIP2 EIF3H RSRP1 RPL30 JUND GRAP CALM2 PPP1R18 ATP5F1B SELL RTF1 EZR RPS19 CTSZ SRSF11 NUCLEOLIN HSP90AA1 SYF2 MZB1 PTMA BAX KLF2 RPS25 RHOG POLD4 ATOX1 TMA7 RPS13 TPT1 SNX5 DNAJC7 RPS15A SERF2 MT-CO1 CCL5 RRP1 ARPC5L NPM1 CALR CLK1 CCNL1 GNAS EIF5 RABGAP1L USE1 ACTR3 CD72 RPS24 RPL28 RPS2 PKIG TPM3 MAP4K1 DYNLL1 SCGB1A1 MS4A1 ATP5PF HSP90B1 UBE2B ARPC3 ATP6AP1 RPS27A PUF60 EIF3K MT-ND5 RPL7 GMFG IER2 CELF2 RPL38 LSP1 ARHGAP45 CD79A RNF167 NFKBIA COX7C CDK11B DAZAP2 EIF4A1 DNAJB1 RPL23 SNRPE PLAC8 GIMAP6 DNAJC8 RPL10 ATP5MC1 SAMHD1 SLC1A5 EIF3M BTG1 VAMP8 RSRC2 SLPI BANK1 COX7A2 AGER TAGLN2 MAP1LC3B PFDN5 SNX2 DOK3 RPS12 RPS20 SRSF7 RPLP0 FKBP3 RAC2 HNRNPK ATP5F1A SF3B1 SPIB CD22 UCP2 TMEM50A LCN2 COX6A1 EIF1 HNRNPM HSPE1 SP100 GNAI2 RPS6 LAPTM5 PRDX1 LY6D SERP1 SYK ELF1 SQSTM1 COX8A ARL6IP1 PCBP2 CCNL2 CCT5 RPL13 NDUFA13 RPL37 RPL21 CRIP1 RPL31 TRA2B NDUFA3 UQCRH ARHGAP17 MGP RABAC1 RPS9 CD2 CAPG TMSB10 RPL8 RPL3 DBNL H1-2 TMOD3 HINT1 CD47 UQCR10 SNRPG EIF3A PABPC1 RBM25 RPL18 DNAJA1 PSAP PTPRCAP LY6E RPL41 DEK SLC38A2 UQCRB EMP3 CNP CIB1 FCMR RHOH FAM107B HMGB1 RPL36 PKM FOXP1 YPEL3 GNB2 LY6S RPS14 RPL32 REEP5 ABRACL KMT2E HSPA5 RPL13A COTL1 IRF8 ARPC1B YWHAZ FCRL1 HSP90AB1 IFITM3 TMEM258 CNN2 UBA52 EIF3G NUPR1 ATP6V0E1 RGS2 NDUFA6 HSPA1A RPL37A ATP5F1C SRSF5 S100A9 ARHGDIA SLC25A3 CTSB CTSS BTG2 LCP1 RPL18A ARHGDIB EBF1 RPS8 PNRC1 SNRPD3 RPL7A COX6C MTDH RPL19 CTSH RPL36A EIF5B H3-3A CYBB ACTB ACIN1 ZFP36L1 RPL36AL RPL4 SMIM14 CRLF3 SRSF3 RPLP1 ERP29 RACK1 RBM5 PPP1CA YWHAB RPL14 HNRNPA2B1 PTPN6 TMEM123 RBX1 CCT2 ATP5PD CYBA NAP1L1 LTB NACA RBM39 RPL27A NOP10 RPSA SEM1 DDX5 TUBB LAT2 S100A8 RPLP2 ELOB PSME2 DYNLRB1 SIPA1 CD74 NDUFA2 PFN1 TSPAN13 SLC25A5 WDR89 ARHGEF1 TAX1BP1 RPL24 SON TONSL COX7B IVNS1ABP RPS17 CHCHD2 MEF2C CD55 SEC11A ARF1 UQCRFS1 GSN IL16 PSMA3 ARPP19 RPL12 CD69 RPL22 AKR1A1 SERBP1 FAU LDHA RPL17 BIN1 CD19 RPL23A ARPC2 HNRNPC KLF6 CORO1A IFI30 PARK7 SCGB3A1 SRI GIMAP1 ARPC5 RPL22L1 EEF1D SH3GLB1 POU2AF1 SEC61B RASGRP2 GABARAP RAB8A PCBP1 GAPDH PDE4B COXFA4 RAP1A CD83 NOL7 RPS3 PTPN18 UBC MSN SRSF2 JUNB RPL35A IDH3G IL2RG YBX1 DDX39B ATP5PB SUB1 RPL34 EIF4A3 RPL9 CYRIB RIPOR2 LSM4 TALDO1 VPS37B SEC62 CFL1 PIGQ COMMD4 H3-3B COX5B PRKAR1A PSMA7 RPL27 SCGB3A2 APOE UBL5 POLR1D SH3BGRL3 RPL10A CREM CTSA CLTA GPCPD1 PSME1 FCRLA RPL29 RPS21 EIF4G2 PTP4A2 PTPRC GZMA CD53 DUSP2 CSNK2B RPS10 RPS16 ZFP36 ELOVL1 ALDH2 PGLS CLIC1 ATF4 MYL6 SCAND1 RPS23 VASP JPT1 ETS1 LIMD2 PPIA SF3B6 SELENOW CHCHD10 LLPH UNC93B1 TGIF1 PRKCD ATP5F1D VPREB3 CLK4 POU2F2 B2M PQBP1 CALM1 SF3B2 NDUFS8 EEF1B2 RPS11 OAZ1 DAD1 BIN2 CDK2AP2 MYL12B ATP5F1E HP STK17B EIF4A2 RPL15 GHITM KRTCAP2 SF3B5 RPL11 S100A10 GDI2 PPDPF PSMB1 EVL COX4I1 ATP5ME PSENEN PLAUR CAPZB SH3BP5 RPL26 ENO1 SRRM2 EEF1G RPS15 UBB MAF1 RPS27 PSMC3 ATP6V1F PAX5 RSBN1L MTARC2 EEF1A1 NEDD8 CD79B HMGN1 EEF2 UBE2D3 NOP53 RPS28 MICOS10 CD52 RPP21 CCR7 BOLA2 ATP5MF CYTIP RPS7 CD24 EIF3E MBNL1 TNRC6A RPL6 MCL1 OSTF1 HVCN1 RPS5 CDC42SE1 COX7A2L SRGN BTF3 TSC22D3 TSPO RPL39 SNRPB PSMA1 EIF2S2 HNRNPDL

Column: 12859_2022_4817_MOESM2_ESM.xlsx-Comet_T-gene_1
Caption: method should have low rank scores; i.e., true marker genes are ranked as 1, **2**  Additional file 2: Results of markers detection for MCA-Lung dataset with sc2marker and other competing methods
Genes (344): UBE2D3 EIF3F ITK HNRNPF MYL12B PCBP2 SERF2 ATP6V1F RACK1 ETS1 PFDN5 ACTN1 CTSW EMP3 STK17B RGS2 RPL31 CD247 LDHA RPL6 RPS26 PCBP1 PKM SELPLG YPEL3 EIF4A1 VPS37B RPL37 SON SEC11A SARAF LEF1 TAF1D EIF2S2 LAT EPSTI1 RPS17 NOP10 DDX5 SNRPE MIF TMEM234 GIMAP1 CNP RBM25 RPS8 RPS7 PSMA7 TMSB10 ATP5F1D EIF3H HNRNPC COX8A TPM3 COXFA4 EZR RPS28 MT-ND3 PRKCQ MICOS10 PSME2 SRSF3 EIF3K PPP1R12A RPL37A LCP1 KLF3 ARHGAP45 RPL39 LTB RHOH RPL22 RAC2 ACTR3 ACP5 ATP5F1C PYCARD TPT1 UBA52 CD52 BTF3 RPL23A RPS18 PPP1CA RPL35 SEC61B RPL24 THY1 RPL22L1 RPS4X RPL34 SRI RPL15 OAZ1 SELL CLK1 PTPRC DNAJA1 COTL1 H3-3B RPL28 RPL5 LEPROTL1 MYH9 KLF6 UQCRH RPL3 TBCA RBM39 CAPZB ATP5ME PELI1 RPL23 RPS20 HSPE1 IER2 CHD3 RPS13 EVL NPM3 GPR132 RPL13 B2M BCL2 SMC4 KRTCAP2 RPS27 IL7R RPL14 GRAMD1A USE1 HNRNPK DAD1 RPSA BOLA2 CD69 EIF5A SNRPD3 YBX1 EEF2 RFLNB RPS15A S1PR1 MBNL1 RPL38 ARHGEF1 RPS3 SNRPB EIF1 RPS12 RPL8 RPLP0 FAU FAM107B RPL17 CCL5 CFL1 COX5A ABLIM1 RPS23 SNRPG CNBP SP100 RPS6 NDUFA3 DYNLL1 COX7B ATP5PD GRAMD2B RPL27 ARHGDIB RPL32 EEF1B2 CD2 UBE2B RPS2 ARHGAP15 LCK LIMD2 CD47 PSME1 RPL18A PPIA RPS16 MRPL52 HSP90AB1 ATP5F1E SHISA5 SUB1 RPL27A DNAJB1 CCT3 COX7A2 RPS10 RTF1 CCR7 RPL29 KLRD1 SRSF7 RPLP2 NCOR2 MYL6 HCST PSMB8 RPS24 RPL12 RBX1 CD28 HSP90AA1 CD3G ATP5PB RPL36 CHCHD2 LLPH EEF1A1 SKAP1 ATP5PO CYTIP FXYD5 RPL11 JPT1 HSPA8 ATP5MF MSN RPS19 RPS9 NUCLEOLIN PDLIM1 RPL21 TMEM50A RPS15 CD8B EIF3E EIF5 DGKA H2AZ1 CD3D ELF1 GIMAP5 CORO1A GMFG TSC22D3 TMA7 RPL41 RPL7 CCT6A SEC62 RPLP1 TBC1D10C RPL35A ARID5A RPS21 GIMAP6 RPL30 WDR89 SEPTIN1 SLC25A3 COPS9 DAPL1 GIMAP4 RNF167 CRLF3 EEF1G ARPC5 IL2RG LAPTM5 NDUFA2 RPL18 RPL36AL NKG7 ARRB2 RPS11 RPS29 ATP5F1B SELENOW RPL19 PFN1 FKBP3 TCF7 PIK3IP1 RPL10A DUSP2 PABPC1 RPL36A COX4I1 FYB1 NPM1 CD8A PTPN18 EMB NOP53 CNN2 ATP5F1A SERBP1 PPP1R18 GAPDH ARHGDIA ARPC3 RGS10 RPS25 RPS27A RPL10 RABAC1 EIF3M PTPRCAP HNRNPA2B1 RAN RPL7A RPS5 JAK1 ATP1B3 GTF2I COX7A2L VASP NEDD8 MAP1LC3B BIN2 CCND2 RPS14 NACA RPL4 SF3B1 RPL9 ELOB IGFBP4 DYNLRB1 PSMB1 CD53 COX7C PNRC1 RAB8A RPL26 SATB1 NDUFA6 KLF2 IFNGR1 RPL13A CDK2AP2 TUBB BTG1 EMG1 SH3BP5 RSBN1L DNAJC15

Column: 12859_2022_4817_MOESM2_ESM.xlsx-Comet_NK-gene_1
Caption: method should have low rank scores; i.e., true marker genes are ranked as 1, **2**  Additional file 2: Results of markers detection for MCA-Lung dataset with sc2marker and other competing methods
Genes (184): TYROBP TSPO PTPN18 GIMAP6 FCER1G COX5A GIMAP1 ANP32B PABPC1 CD53 PYCARD TONSL SWI5 LGALS1 GZMB TMA7 OAZ1 BTF3 NME1 MDH1 PSME2 RALY LCK PRR13 CCL4 EMP3 SEPTIN1 ARHGDIB CFL1 ACTB NDUFA13 ARPC1B CNN2 ZYX CAPZB SAMD3 SEPTIN7 ELOB EIF3H SERBP1 ENO1 PSME1 ITGB2 CD48 CALM2 ATP5F1D ABRACL FASLG RAB5C ANXA6 EIF3K NKG7 S100A10 SRSF5 HCST ATP5F1B YWHAZ RAP1B YWHAQ SPN GZMA PSMB8 HCLS1 SNRPG TMEM50A RAC2 ID2 PRKAR1A IL2RG KLRG1 CD47 KLRK1 CCND3 NCR1 LRRFIP1 GIMAP4 SHISA5 ARHGAP45 M6PR XCL1 ARL6IP5 CCL3 PRKCQ OCIAD1 YWHAH PSMB10 ATP1B3 BIN2 B2M PPP1CA PRF1 CDC42 TBC1D10C CYTH4 ADGRE5 CORO1B PPP1R18 NDUFA1 IFNGR1 IL2RB SERPINB9 SYF2 PSMA7 KLRC1 NDUFB7 TMSB10 CLIC1 DOK2 ARPC2 HSD11B1 TPM4 CCL5 IL18RAP DUSP2 CAPZA2 CMA1 GIMAP5 PFN1 TXK CYBA KLRD1 CD7 ITGAL SERF2 IRF8 SUB1 MBNL1 MSN HNRNPA2B1 RPL36 CDC37 OSTF1 CD2 TRA2B CD244 SRSF11 ITGA4 H2AZ1 LRP10 KLRC2 CDK2AP2 SKAP1 TPM3 CNBP SNRPD3 NOP10 PSMB3 SP100 SELL SH3BGRL3 NDUFA5 COX5B COXFA4 S100A13 B4GALNT1 VASP SELPLG ETS1 PLEK CD52 CST7 LFNG SH2D2A JAK1 HMGB1 PPP1R12A NDUFA3 LAT2 MED28 CCND2 ANAPC11 PTPRCAP EIF5 MYL6 LAPTM5 TBX21 PTPRC CTSW PSMA2 KLF2 YWHAB SRI PSMA1 ATP5ME

Column: 12859_2022_4817_MOESM2_ESM.xlsx-Comet_Macro-gene_1
Caption: method should have low rank scores; i.e., true marker genes are ranked as 1, **2**  Additional file 2: Results of markers detection for MCA-Lung dataset with sc2marker and other competing methods
Genes (163): CLEC10A CCL4 ANXA5 ASAH1 UBC CXCL16 GNG2 AXL HSPA1A APOBEC1 FYB1 MCUB NRROS FCGR2B OTULINL CD86 GLTP CTSS PLEKHO1 COTL1 UNC93B1 CCL7 FCGRT CFP HSPA1B SCAMP2 RGS1 CCL8 CD48 TGFBR1 EVI2A EHD4 FOLR2 CTSB MS4A7 FCER1G YWHAH RAB3IL1 MARCKSL1 SOCS3 MFSD1 PEPD STAB1 PLD4 MPEG1 HEXB IL1B ATF3 MEF2C NINJ1 SLAMF9 IGF1 CCR2 PID1 PTAFR GUSB PLA2G7 JUNB TMEM37 HMOX1 AIF1 CAMK1 FTH1 C1QC CSF1R HSPA8 CMTM7 IL10RB TPP1 CD83 TREM2 CSTB CYBB RAB7B MARCKS PSAP TRIM47 NFKBIZ APOE BLVRB CX3CR1 CD81 C3AR1 LYVE1 TIPE2 CD33 CAPZA2 SMAGP RGS10 CLTC TGFBI MAPRE1 IFI30 FGD2 MAN2B1 CCRL2 MMP12 CD72 SCPEP1 PLA2G2D EHD1 CD68 LRP1 PF4 MAF ABI1 CD14 CXCL2 CYTH4 PLTP MAFB C1QB CST3 LAT2 SIRPA NFKBIA LMNA KCTD12 HPGD HEXA KLF6 IER3 IGFBP4 TIMP2 FOS CLTA CLEC12A C5AR1 DUSP1 TMEM176B LGMN ATP2B1 CCL3 LST1 SNX5 CSF2RA SELENOP F13A1 SNX2 CTSA C1QA ARRB2 TLR2 GPX1 CCL2 CD84 SH3BGRL DAB2 CD74 TNFAIP8 IFNAR2 TMEM176A MRC1 RTN4 TUBB6 CTSC VSIR ZFP36 GRN ITM2B LY86 ADGRE1 SERINC3
